Gene lists read by software from the paper's tables and supplementary files (Rummagene). Names were converted to human gene symbols, whatever the organism studied; row order is not kept.

Genes (52): ACAT2, ACSS2, ANGPT2, ANLN, CDCA8, CDK1, CDKN3, CKS1B, CXCL8, DHCR24, DHCR7, EBP, FADS2, FASN, FDFT1, HJURP, HMGCR, HMGCS1, HMOX1, IDI1, INSIG1, LDLR, LPIN1, LSS, MCM4, MELK, MSMO1, MVD, NCAPG, NPC1, NSDHL, OIP5, P2RX4, PBK, PCDH7, PFKFB4, PGF, PIMREG, PRC1, PSG4, PTTG1, SC5D, SCD, SQLE, STEAP1, TACC3, TAGLN, TM7SF2, TPX2, TUBB4B, UBE2C, UBE2T
Column: etm-04-04-0594.pdf-3-Gene_symbol

Genes (30): ANGPTL4, CCNA1, CCNA2, CCNB2, CDC20, CDC45, CDCA7, CEP55, CXCL1, DLGAP5, FBXO5, GINS2, IL33R, KIF20A, KIFC1, LYAR, MAD2L1, MCM4, MPZL2, NCAPG2, PCLAF, RAD51AP1, RGS4, RRM2, SACK1D, SERPIND1, TOP2A, UBE2C, UHRF1, ZWINT
Column: etm-04-04-0594.pdf-4-Gene_symbol

Genes (80): ACAT2, ACSS2, ANGPT2, ANGPTL4, ANLN, CCNA1, CCNA2, CCNB2, CDC20, CDC45, CDCA7, CDCA8, CDK1, CDKN3, CEP55, CKS1B, CXCL1, CXCL8, DHCR24, DHCR7, DLGAP5, EBP, FADS2, FASN, FBXO5, FDFT1, GINS2, HJURP, HMGCR, HMGCS1, HMOX1, IDI1, IL33R, INSIG1, KIF20A, KIFC1, LDLR, LPIN1, LSS, LYAR, MAD2L1, MCM4, MELK, MPZL2, MSMO1, MVD, NCAPG, NCAPG2, NPC1, NSDHL, OIP5, P2RX4, PBK, PCDH7, PCLAF, PFKFB4, PGF, PIMREG, PRC1, PSG4, PTTG1, RAD51AP1, RGS4, RRM2, SACK1D, SC5D, SCD, SERPIND1, SQLE, STEAP1, TACC3, TAGLN, TM7SF2, TOP2A, TPX2, TUBB4B, UBE2C, UBE2T, UHRF1, ZWINT
Column: etm-04-04-0594.nxml--Gene_symbol
Caption: 2-fold (p<0.05) in response to propranolol (32 genes significantly upregulated and 57 genes downregulated) (**Table II**)  Alterations in gene expression (fold-change) induced by propranolol treatmentHMGCS1MSMO1INSIG1LDLRMVDDHCR7SCDACAT2LSSTM7SF2HMGCRFASNSQLEPSG4DHCR24FDFT1IDI1FADS2NPC1PFKFB4ACSS2EBPLOC100129668HMOX1SC5DLNSDHLP2RX4LPIN1PGFANGPT2LOC729009IL8CDK1TUBB2CPTTG1OIP5CDCA8TAGLNCDKN3ANLNHJURPPBKUBE2TSTEAP1UBE2CCKS1BTACC3NCAPGPCDH7FAM64APRC1MELKTPX2MCM4ZWINTKIFC1CDC20NCAPG2SERPIND1CDC45LLYARCCNA1TRIP1MPZL2CEP55CXCL1CCNB2KIF20ARAD51AP1GINS2FAM83DKIAA0101DLGAP5CCNA2LOC399942TOP2ARRM2FBXO5CDCA7MAD2L1UHRF1ANGPTL4RGS4IL1RL1

Paper: PMC3501380
